Paper: PMC8001206
Source: Rummagene, which extracts columns of genes from supplementary tables. Genes are given as human symbols even where the study used another organism, and not in the table's order.

Column: vaccines-09-00236.nxml--Unnamed_3
Caption: calves immunized with different vaccines and even in calves immunized with the intranasal vaccines (**Table 3**)  Top correlations between the proteins in bronchoalveolar lavage (BAL) obtained from PreF-, ΔSHrBRSV-, or CV-immunized calves and controls before bovine respiratory syncytial (BRSV) challenge (day (D)-1/D0 pi), and disease parameters after the challenge in the same calvesId aALPLBAL BRSV live D13−0.78−0.77ARHGDIBCD44GPI−0.79Clinical score AUCBAL PMN D6/7LDHBPGLSPIGRWFDC2
Genes (8): ALPL, ARHGDIB, CD44, GPI, LDHB, PGLS, PIGR, WFDC2
